Paper: PMC10732595
Gene lists read by software from the paper's tables and supplementary files (Rummagene). Names were converted to human gene symbols, whatever the organism studied; row order is not kept.

Column: KONI_A_2290900_SM8949.docx-3-Gene
Caption: Supplementary material.docx  Click here for additional data file
Genes (20): NGFR, RASA4B, DDX6, LTN1, ACTG1, TRIM38, NSD3, TGFB1, IQGAP2, PKHD1, RHBDL1, ATXN10, NF1, BBOF1, KANSL1, DPY19L2, MBD6, PPP1R15B, ODF1, CACNA1C
